Paper: PMC12037033 (part 2 of 2)
Source: Rummagene, which extracts columns of genes from supplementary tables. Genes are given as human symbols even where the study used another organism, and not in the table's order.

Column: pnas.2424070122.sd01.xlsx-GBM_MotifMatrix-Unnamed_0
Genes (587): AIRE, ALX1, ALX3, ALX4, AP5Z1, AR, ARID2, ARID3A, ARID3B, ARID3C, ARNT, ARNT2, ARX, ASCL1, ASCL2, ATF1, ATF2, ATF3, ATF4, ATF5, ATF6, ATF6B, ATF7, ATOH1, ATOH7, ATOH8, BACH1, BACH2, BARHL1, BARHL2, BATF, BATF3, BCL11A, BCL11B, BHLHA15, BHLHE22, BHLHE23, BHLHE40, BHLHE41, BMAL1, BMAL2, BRCA1, BSX, CDC5L, CEBPA, CEBPB, CEBPD, CEBPE, CEBPG, CEBPZ, CENPB, CPEB1, CREB1, CREB3, CREB3L1, CREB3L2, CREB3L3, CREB3L4, CREB5, CREM, CTCF, CTCFL, CUX1, DBP, DDIT3, DLX1, DLX2, DLX3, DLX4, DLX5, DLX6, DMBX1, DMRT2, DMRTC2, DNMT1, DRGX, DUX1, DUX3, DUX4, E2F3, E2F4, E2F5, E2F6, E4F1, EBF1, EGR1, EGR2, EGR3, EGR4, EHF, ELF1, ELF3, ELF4, ELF5, ELK1, ELK3, ELK4, EMX1, EMX2, EN1, EN2, ENO1, EPAS1, ERF, ERG, ETS1, ETS2, ETV1, ETV2, ETV3, ETV4, ETV5, ETV6, ETV7, EVX1, EVX2, FERD3L, FEV, FEZF1, FEZF2, FIGLA, FLI1, FOS, FOSB, FOSL1, FOSL2, FOXA2, FOXB2, FOXC2, FOXD1, FOXD2, FOXD3, FOXD4, FOXD4L1, FOXD4L3, FOXD4L4, FOXD4L5, FOXD4L6, FOXE1, FOXE3, FOXF1, FOXF2, FOXG1, FOXI1, FOXI2, FOXJ1, FOXJ2, FOXJ3, FOXK1, FOXK2, FOXO1, FOXO3, FOXO4, FOXO6, FOXP1, FOXP2, FOXP3, FOXP4, FOXS1, FUBP1, GABPA, GATA1, GATA4, GATA6, GBX1, GBX2, GFI1, GFI1B, GLI2, GLI3, GLIS2, GMEB1, GMEB2, GRHL1, GSX1, GSX2, HAND1, HAND2, HBP1, HDX, HES1, HES2, HES4, HEY1, HEYL, HHEX, HIC1, HIC2, HIF1A, HINFP, HLF, HLTF, HMBOX1, HMGA1, HMX2, HMX3, HNF4A, HNF4G, HOMEZ, HOXA1, HOXA11, HOXA13, HOXA2, HOXA3, HOXB1, HOXB13, HOXB2, HOXB3, HOXB5, HOXB6, HOXB7, HOXB8, HOXB9, HOXC10, HOXC12, HOXC13, HOXC5, HOXC6, HOXD1, HOXD12, HOXD13, HOXD4, HOXD8, HSF1, HSF2, HSF4, HSFY1, HSFY2, ID1, ID2, ID3, ID4, INSM1, IRF3, IRF4, IRF5, IRF6, IRF7, IRF8, IRF9, IRX1, IRX2, IRX3, ISX, JDP2, JUN, JUNB, JUND, KDM2B, KLF10, KLF11, KLF12, KLF13, KLF14, KLF15, KLF16, KLF2, KLF3, KLF4, KLF5, KLF6, KLF7, KLF8, KMT2A, LBX1, LEF1, LHX2, LHX4, LHX6, LHX8, LHX9, LIN54, LMO2, LMX1A, LYL1, MAFA, MAFB, MAFF, MAFG, MAFK, MAX, MAZ, MECP2, MEF2A, MEF2B, MEF2C, MEF2D, MEIS1, MEIS2, MEIS3, MEOX1, MEOX2, MESP1, MESP2, MGA, MITF, MIXL1, MLX, MLXIP, MLXIPL, MNX1, MSC, MTF1, MXI1, MYC, MYCL, MYCN, MYF5, MYF6, MYOD1, MYOG, MYPOP, MYRF, MZF1, NAIF1, NANOG, NEUROD1, NEUROD4, NEUROD6, NEUROG1, NEUROG2, NEUROG3, NFATC2, NFATC3, NFE2, NFE2L1, NFE2L2, NFE2L3, NFIA, NFIB, NFIC, NFIL3, NFIX, NFKB1, NFYA, NFYB, NFYC, NHLH1, NHLH2, NKX1-2, NOBOX, NOTO, NPAS1, NPAS2, NPAS3, NPAS4, NR0B1, NR1D1, NR1D2, NR1I2, NR1I3, NR2C1, NR2C2, NR2E1, NR2F6, NR3C1, NR3C2, NR4A1, NR4A3, NR5A1, NR5A2, NR6A1, NRF1, NRL, OLIG1, OLIG2, OLIG3, ONECUT1, ONECUT2, OTP, PATZ1, PAX1, PAX2, PAX3, PAX4, PAX7, PAX8, PAX9, PBX1, PBX3, PGR, PITX2, PKNOX1, PKNOX2, POU1F1, POU2F1, POU2F2, POU2F3, POU3F3, POU3F4, POU4F1, POU4F3, POU5F1, POU5F1B, POU6F1, POU6F2, PPARA, PPARD, PPARG, PRDM1, PRDM16, PRDM4, PROX1, PRRX1, PRRX2, PTF1A, PURA, RARA, RARB, RARG, RAX, RAX2, RELA, REST, RFX2, RFX3, RFX4, RFX5, RFX7, RFX8, RORA, RORB, RREB1, RUNX3, RXRA, RXRB, RXRG, SCRT1, SCRT2, SCX, SHOX, SHOX2, SIM1, SIM2, SIX5, SIX6, SMAD1, SMAD2, SMAD4, SMAD5, SMAD9, SMARCC1, SMARCC2, SNAI1, SNAI2, SNAI3, SOX1, SOX10, SOX11, SOX12, SOX13, SOX15, SOX17, SOX18, SOX2, SOX21, SOX30, SOX4, SOX5, SOX6, SOX7, SOX9, SP1, SP2, SP3, SP4, SP5, SP6, SP7, SP8, SP9, SPDEF, SPI1, SPIB, SREBF1, SREBF2, SRF, STAT1, STAT2, STAT3, STAT4, STAT5A, STAT5B, STAT6, TAL1, TAL2, TBX1, TBX10, TBX15, TBX18, TBX2, TBX20, TBX21, TBX22, TBX3, TBX4, TBX5, TCF12, TCF15, TCF21, TCF23, TCF3, TCF4, TCF7, TCF7L1, TCF7L2, TCFL5, TEAD1, TEAD3, TEAD4, TEF, TERF2, TET1, TFAP2B, TFAP2C, TFAP4, TFCP2, TFCP2L1, TFDP1, TFDP2, TFDP3, TFE3, TFEB, TFEC, TGIF1, TGIF2, TGIF2LX, TGIF2LY, THAP1, THRB, TOPORS, TP73, TWIST1, TWIST2, UBP1, USF1, USF2, VAX1, VAX2, VENTX, VSX2, VTN, WT1, XBP1, YBX1, YBX2, YBX3, YY1, YY2, ZBED1, ZBTB14, ZBTB18, ZBTB3, ZBTB33, ZBTB4, ZBTB42, ZBTB49, ZBTB6, ZBTB7A, ZBTB7C, ZEB1, ZFHX2, ZFHX3, ZFP42, ZFY, ZHX1, ZIC5, ZKSCAN1, ZNF143, ZNF148, ZNF202, ZNF219, ZNF263, ZNF281, ZNF32, ZNF35, ZNF354C, ZNF384, ZNF410, ZNF683, ZNF691, ZNF740, ZNF75A, ZNF75D, ZSCAN16, ZSCAN26, ZSCAN4
